Source: Rummagene, which extracts columns of genes from supplementary tables. Genes are given as human symbols even where the study used another organism, and not in the table's order.

Genes (20): ACTA1, ANO5, CAPN3, CAV3, COL6A1, DES, DNM2, DUX4, DYSF, FLNC, GNE, MATR3, MYH7, NEB, POLG, RYR1, SPTAN1, TCAP, TTN, VCP
Column: sj-xlsx-1-jnd-10.1177_22143602261462312.xlsx-variants-Gene

Paper: PMC13438692
